Paper: PMC6938539
Gene lists read by software from the paper's tables and supplementary files (Rummagene). Names were converted to human gene symbols, whatever the organism studied; row order is not kept.

Column: NIHMS1535893-supplement-2.pdf-0-Gene
Caption: (MFS; Fig. 3C), shortened brain MFS (Fig. 3D), and shortened lung and bone MFS (**Supplementary Fig. 1A**)
Genes (7): GAPDH, CD44, POU5F1, ARHGEF16, GLI1, SOX2, FGF19
